Source: Rummagene, which extracts columns of genes from supplementary tables. Genes are given as human symbols even where the study used another organism, and not in the table's order.

Genes (14): KHK, KCNK3, SLC35F6, TMEM214, CENPA, ATXN7L3B, FNDC4, DPYSL5, SELENOI, CGREF1, MAPRE3, ABHD1, GPN1, CHRM3
Column: 41398_2019_454_MOESM4_ESM.xls-eQTL_in_all_tissues-gene; 41398_2019_454_MOESM4_ESM.xls-eQTL_in_all_tissues-symbol
Caption: respective methods are shown in Supplementary File 2, Supplementary File 3, and Supplementary File **4**  Supplementary File 4

Genes (5): IL2RA, PFKFB3, RBM17, STAC, CDH12
Column: 41398_2019_454_MOESM3_ESM.xls-eQTL_in_all_tissues-gene; 41398_2019_454_MOESM3_ESM.xls-eQTL_in_all_tissues-symbol
Caption: expression level of CDH12 in the DLPFC (CMC) (Supplementary Figure 8 and Supplementary File **3**)  Supplementary File 3

Paper: PMC6423133
